Gene lists read by software from the paper's tables and supplementary files (Rummagene). Names were converted to human gene symbols, whatever the organism studied; row order is not kept.

Genes (6): UBA7, ACKR2, DIO2, DIO3, CENPX, MAB21L3
Column: entropy-23-00664.nxml--Dataset_ID
Caption: **Table 1**  Number of training samples (|Training subset samples|) and number of testing subset samples (|Testing subset samples|) of each datasetD1D2D3D4D5D6D7D8D9D10

Paper: PMC8226892
